Paper: PMC9749824
Gene lists read by software from the paper's tables and supplementary files (Rummagene). Names were converted to human gene symbols, whatever the organism studied; row order is not kept.

Column: Table_2.xlsx-Sheet1-Common_name
Caption: total of 216 Dasatinib targets were obtained from STP, Drugbank and Binding DB databases (**Supplementary Tables 2**)  The dasatinib pharmacological targets form SwissTargetPrediction database  Click here for additional data file
Genes (100): ABL1 ABL2 ACVR1B ACVR2A ACVR2B ACVRL1 AURKA AURKB BLK BMPR1A BMPR1B BRAF BTK CDC42BPA CDC42BPB CDC42BPG COQ8A CSF1R CSK CSNK1E DDR1 DDR2 EGFR EIF2AK4 EPHA1 EPHA2 EPHA3 EPHA4 EPHA5 EPHA6 EPHA8 EPHB1 EPHB2 EPHB3 EPHB4 EPHB6 ERBB2 ERBB4 FGFR1 FGFR2 FGFR3 FGR FLT1 FLT3 FRK FYN GAK HCK JAK2 JAK3 KDR KIT LCK LIMK1 LIMK2 LYN MAP2K1 MAP2K2 MAP2K5 MAP3K13 MAP3K19 MAP3K20 MAP3K7 MAP4K2 MAP4K3 MAP4K4 MAP4K5 MAPK11 MAPK14 MINK1 MYLK2 MYT1 NEK11 NEK2 NLK PDGFRA PDGFRB PKMYT1 PTK6 RAF1 RET RIPK2 SBK1 SLK SRC STK10 STK25 STK4 SYK TAOK2 TGFBR1 TNIK TNK2 TNNI3K TYK2 ULK3 VRK2 WEE1 WEE2 YES1

Column: Table_4.xlsx-Sheet1-gene_symbol
Caption: 216 Dasatinib targets were obtained from STP, Drugbank and Binding DB databases (Supplementary Tables 2–**4**)  The dasatinib pharmacological targets form Binding DB database  Click here for additional data file
Genes (78): ABL1 ABL2 ACVR1 ACVR1B ACVR2A ACVR2B ACVRL1 BLK BMX BRAF BTK CSF2RA CSK DDR1 DDR2 DMPK EFNB2 EGFR EPHA2 EPHA5 EPHA8 EPHB1 EPHB2 EPHB4 ERBB2 ERBB3 FGFR1 FGR FLT3 FRK FYN HCK HTR2A JAK2 JAK3 KIT LCK LIMK1 LIMK2 LYN MAP2K1 MAP2K5 MAP3K1 MAP3K19 MAP3K2 MAP3K20 MAP3K3 MAP3K4 MAP4K1 MAP4K3 MAP4K5 MAPK11 MAPK14 MINK1 MYT1 NEK11 NEK4 PBK PDGFRA PDGFRB PKMYT1 PTK6 RET SIK1 SIK3 SRC SRMS STK35 STK36 TEC TESK1 TNK2 TNNI3K TUBA4A TXK TYK2 WEE2 YES1

Column: Table_3.xlsx-Sheet1-Gene_Name
Caption: The dasatinib pharmacological targets form Drugbank database  Click here for additional data file
Genes (31): ABCB1 ABCG2 ABL1 ABL2 BCR BTK CSK CYP1A1 CYP1A2 CYP1B1 CYP3A4 CYP3A5 EPHA2 EPHA5 EPHB4 FGR FMO3 FRK FYN HSPA8 KIT LCK LYN MAP3K20 MAPK14 NR4A3 PDGFRB PPAT SRC STAT5B YES1

Column: fpubh-10-1031038.pdf-3-Degree; fpubh-10-1031038.pdf-3-Closeness; fpubh-10-1031038.nxml--Unnamed_1
Caption: 7 for the visualization of molecular docking. The molecular docking details are shown in **Table 3**  Molecular docking of dasatinibtargetEGFRERBB2FYNJAK2KITSRC
Genes (15): ABL1 EGFR ERBB2 ERBB3 FYN HCK JAK2 KDR KIT LCK LYN PDGFRB SRC STAT5B YES1

Column: fpubh-10-1031038.pdf-3-Radiality; fpubh-10-1031038.nxml--Unnamed_2
Caption: 7 for the visualization of molecular docking. The molecular docking details are shown in **Table 3**  Molecular docking of dasatinibtargetEGFRERBB2FYNJAK2KITSRC
Genes (15): ABL1 EGFR ERBB2 ERBB3 FYN HCK JAK2 KDR KIT LCK LYN MAPK14 SRC STAT5B YES1

Column: fpubh-10-1031038.pdf-3-EPC; fpubh-10-1031038.nxml--Unnamed_3
Caption: 7 for the visualization of molecular docking. The molecular docking details are shown in **Table 3**  Molecular docking of dasatinibtargetEGFRERBB2FYNJAK2KITSRC
Genes (15): ABL1 EGFR ERBB2 ERBB3 ERBB4 FYN HCK JAK2 KIT LCK LYN PDGFRB SRC STAT5B YES1

Column: fpubh-10-1031038.pdf-3-Betweenness; fpubh-10-1031038.nxml--Unnamed_4
Caption: 7 for the visualization of molecular docking. The molecular docking details are shown in **Table 3**  Molecular docking of dasatinibtargetEGFRERBB2FYNJAK2KITSRC
Genes (15): ABCB1 ABCG2 EGFR EPHB2 ERBB2 FYN JAK2 KDR KIT LIMK1 MAP3K1 MAP3K7 MAPK14 SRC TGFBR1

Column: fpubh-10-1031038.pdf-3-Stress; fpubh-10-1031038.nxml--Unnamed_5
Caption: 7 for the visualization of molecular docking. The molecular docking details are shown in **Table 3**  Molecular docking of dasatinibtargetEGFRERBB2FYNJAK2KITSRC
Genes (15): ABCB1 ABCG2 EGFR EPHB2 ERBB2 FYN JAK2 KDR KIT MAP2K1 MAP3K1 MAPK14 RAF1 SRC TGFBR1

Column: fpubh-10-1031038.nxml--Unnamed_0
Caption: 7 for the visualization of molecular docking. The molecular docking details are shown in **Table 3**  Molecular docking of dasatinibtargetEGFRERBB2FYNJAK2KITSRC
Genes (6): EGFR ERBB2 FYN JAK2 KIT SRC

Column: Table_5.xlsx-Sheet1-FGFR1
Caption: against radiation skin ulcer, a total of 76 intersection targets were obtained (Figure 2B; **Supplementary Table 5**)  The targets related to dasatinib activity against radiation skin ulcer  Click here for additional data file
Genes (75): ABCB1 ABCG2 ABL1 ACVR1 ACVR2A ACVRL1 AURKA AURKB BCR BLK BMPR1A BMX BRAF BTK CDC42BPB CDC42BPG CSF1R CSF2RA CSK CYP1A1 CYP1A2 CYP1B1 CYP3A4 CYP3A5 DDR1 DDR2 EFNB2 EGFR EPHA2 EPHA3 EPHB2 EPHB4 EPHB6 ERBB2 ERBB3 ERBB4 FGFR2 FGFR3 FLT1 FLT3 FYN HCK HSPA8 HTR2A JAK2 JAK3 KDR KIT LCK LIMK1 LIMK2 LYN MAP2K1 MAP2K2 MAP2K5 MAP3K1 MAP3K7 MAP4K4 MAPK14 NR4A3 PBK PDGFRA PDGFRB RAF1 RET RIPK2 SRC STAT5B STK4 SYK TGFBR1 TNIK TNK2 WEE1 YES1
